Gene lists read by software from the paper's tables and supplementary files (Rummagene). Names were converted to human gene symbols, whatever the organism studied; row order is not kept.

Genes (13): AMACR, ANPEP, BRAF, CA9, GATA3, KIT, KRT7, MET, MME, MUC1, PAX8, S100A1, WT1
Column: v1.xml-Table_3-Case_n; v1.xml-Table_4-Case_n

Paper: PMC13582226
